Paper: PMC11799837
Gene lists read by software from the paper's tables and supplementary files (Rummagene). Names were converted to human gene symbols, whatever the organism studied; row order is not kept.

Column: mcr-24-0490_supplemental_table_1_suppst1.xlsx-siRNA-Gene
Genes (10): ARF6 ASAP3 GGA2 ASAP1 GGA1 ARF5 GGA3 ARF1 WWTR1 ASAP2

Column: mcr-24-0490_supplemental_table_3_suppst3.xlsx-TaqMan_Probes-Gene
Genes (9): ASAP2 ARF1 ARF5 ASAP1 MYOG ARF6 ASAP3 GAPDH MYH3
